Paper: PMC7427798
Source: Rummagene, which extracts columns of genes from supplementary tables. Genes are given as human symbols even where the study used another organism, and not in the table's order.

Column: 41598_2020_70535_MOESM2_ESM.xlsx-Suppl_S5-Day
Caption: with the fungal plant pathogen Botrytis cinerea at the time of harvest (Supplementary Table **S1**)  Supplementary tables
Genes (5): ACKR2, DIO2, DIO3, MAB21L3, UBA7
